Paper: PMC10087000
Source: Rummagene, which extracts columns of genes from supplementary tables. Genes are given as human symbols even where the study used another organism, and not in the table's order.

Column: BJD-187-936-s002.docx-1-Gene
Caption: (ethical approval number 2019M‐008). The clinical information of the study participants is shown in **Table S1**  Table S1 Characteristics of male patients with androgenetic alopecia in this study. Table S2 The differentially expressed mRNAs. Table S3 The differentially expressed microRNAs. Table S4 The differentially expressed long noncoding RNAs. Table S5 Results of Pearson correlation analysis: the long noncoding RNA–mRNA pairs. Table S6 Results of Pearson correlation analysis: the microRNA–mRNA pairs. Table S7 Results of Pearson correlation analysis: the microRNA–long noncoding RNA pairs. Table S8 Results of Gene Ontology enrichment analysis (biologic processes). Table S9 Results of Gene Ontology enrichment analysis (cellular components). Table S10 Results of Gene Ontology enrichment analysis (molecular functions)  Click here for additional data file
Genes (434): DKK1, RPSA2, HILPDA, S100A1, RASSF9, ARG2, CIMAP1C, AKAP12, UNC5D, IL18R1, FREM2, SERPINB3, STC2, PIRT, SLURP1, ECM1, SAMD4A, STMN2, PRSS8, HSPA12B, PHYHIPL, SLC27A2, OLFM4, MET, TMC5, IRF8, CA9, CCN5, DEPTOR, BIRC3, MEOX2, LHX2, PPFIA4, ZDHHC11B, SLC39A14, SIX1, SEMA3A, TNFRSF6B, ERO1A, UCN2, NAGS, RUBCNL, CD7, HOXC9, CPA3, LCE2A, IKZF1, RASD1, IRAK3, LGR5, C1R, REC114, ROPN1, TNFSF8, RTL1, LCP2, STC1, TBC1D2, CAMK4, PEG3, PFKP, PDZRN3, ATP10A, BTLA, COL17A1, GPAT3, LCT, DDIT3, KPRP, PIK3R5, ARPP21, STXBP6, GYPC, MMP23B, IL4I1, HRH1, CBLN2, NKAIN3, ABCG4, LOX, NPPC, MS4A1, CD163L1, PTX3, ADM, PTPRZ1, THY1, SYNPO2, FAM107A, BATF, ADCYAP1, DNAH17, PPP1R3C, PLIN1, LMX1B, TNS4, MT2A, SLA, IQCN, CDH12, TP73, FGR, SRGN, LCE3D, FCGR3B, NPNT, HDC, RNF223, NNMT, CLDN8, TGM4, MYO3A, CRCT1, EFNA5, EPOP, TUBB1, SLC35F3, PWWP3B, ZNF177, LCE2C, BMP5, C1QTNF3, LCE1A, CXCR4, PNLDC1, SIK1, MRC2, POMC, GADD45A, CCR1, ERRFI1, OXGR1, COL9A2, HOXC6, SLC46A2, PTGS2, IL18RAP, TGFB2, LCE1D, FOSB, CCL19, CCN2, KCNH8, CHST2, NPY1R, HSPA6, RNASE7, ZFP36L1, TSSK1B, PGLYRP2, KBTBD11, VSNL1, VWCE, PRRX2, PTPRT, PRKCB, SLITRK5, SAMD9, EGLN3, COCH, CTAGE6, RALYL, KLF2, MAP2K6, TSPAN8, IL33R, LCE6A, ENO2, TRIB3, CA12, TRPM5, PCDH11X, CCM2L, ELMOD1, LCE1F, ALDH1A3, PSG7, TMEM107, RBBP8NL, HBA2, NOTCH1, ARHGAP9, CTNND2, SEC14L4, PCSK1, NR2F2, PTCH2, TEKTL1, SERPINF2, BARX2, YOD1, ADIPOQ, SOX17, GPR151, MEDAG, SLAMF8, ATF3, PCDHGA7, SOX9, SFRP2, CD72, CYTIP, KLK8, ZNF727, USP2, NPBWR1, C11orf42, RIBC2, FUT3, PPP1R1C, ALPK2, DUSP1, SGIP1, ITIH1, FGF18, FOLH1, SPOCK2, NDNF, APLNR, GAS2, PFKFB3, FOS, GRIA2, HOXC11, ASPHD2, CST7, HCST, SERPINB12, SYTL5, HAL, BNC2, ADAMTS15, SH3RF3, MOGAT1, STS, ABCC3, CSRNP3, KCNH5, EGR1, MT1A, LCE2D, MT1X, FPR1, HCLS1, C7, SLC22A13, TIMP1, SLC41A1, ADPRHL1, RUNX1T1, SPRR5, TMEM40, VTCN1, GPR171, MT1E, PTGDS, HBB, ELFN1, LAPTM5, SDCBP2, SEZ6L, GASK1B, FAM89A, KITLG, RFLNA, TEDC1, CHRNA3, KCNU1, PDK4, TENT5C, BTC, DPP10, SLC25A48, KPLCE, CD53, PARM1, HOXC10, NCCRP1, P3H2, HPGD, GDA, HOXC4, PPP1R16B, KCNH1, THEMIS, BHLHE22, COL4A4, SHISA2, HMOX1, TRPM6, TNFRSF12A, SLC7A4, MAMDC2, HOXC5, VEGFA, CRISPLD2, OSMR, STON1-GTF2A1L, ALOX5, CES1, CDHR5, SLC26A7, SASH3, CCR7, ATRNL1, CLDN17, WDFY4, ELOVL5, ART3, CNFN, CHRNA9, IL7R, SLITRK6, CD164L2, SLAMF1, C2orf72, SERPINA9, ERFE, CELF2, HSPA2, NAP1L2, ALKAL2, SERPINE1, HEATR9, ST3GAL1, ANKRD33B, TMEM163, NAMPT, MT1M, COL9A3, LCE1B, BACH2, CYP4F2, SAMSN1, FLG, ARG1, PDE4A, IFI30, WIF1, SMIM3, LCE1E, SCN2B, DACH1, JAK3, IGLL5, LCE1C, TRIL, COL5A3, MPZ, PKD1L3, GPC5, TBX18, TMEM144, SOSTDC1, FKBP5, ICAM1, THEMIS2, GADD45B, CD48, C1QB, CDA, AMN, ADAMTS9, IL6R, JUN, TPSAB1, RIMS2, IGFBP3, NRXN1, LCE2B, C3, NRARP, FAM90A1, CD163, CARMIL2, PADI4, AOX1, PGF, HBA1, PCDHB2, CTSH, ADRB2, ARHGAP28, C8orf74, ZKSCAN7, RRAD, SOX18, PFKFB4, HOXB3, CRHR1, CP, KRT16, WFDC5, NDRG1, ATP8A2, LCE5A, NLRP10, CRLF2, UNC5A, MMP19, TACC1, SLC26A5, RHBDL1, EGR2, CCN4, IL37, KRT6C, RHCE, GAS1, CA2, CYP1B1, PAX1, TBX2, ADGRB1, KLF9, BTBD8, STK10, RIPOR3, GRIA4, HOXB4, C1QC, DAB1, GFPT2, L1TD1, TMEM132A, SLC16A9, MALRD1, SNURF, SYTL3, DENND3, ZBTB16, KCNJ18, ASIP, FCGR2A
